Gene lists read by software from the paper's tables and supplementary files (Rummagene). Names were converted to human gene symbols, whatever the organism studied; row order is not kept.

Genes (7): PLEKHM1, OSTM1, FERMT3, TCIRG1, IKBKG, CA2, SNX10
Column: fendo-10-00085.nxml--Gene
Caption: osteoclast dysfunction, while a lower proportion of cases are caused by impaired osteoclastogenesis (8). **Table 1**  Main clinical features and indications for treatment in osteopetrosisTCIRG1ClCN7OSTM1SNX10CAIIPLEKHM1FERMT3NEMOTNFRSF11A/RANKTNFSF11/RANKL

Paper: PMC6389615
